Gene lists read by software from the paper's tables and supplementary files (Rummagene). Names were converted to human gene symbols, whatever the organism studied; row order is not kept.

Genes (1100): C5AR1, ARL2BP, CYP27B1, SETD1B, PROK2, MOCS1, CYP4F12, STEAP4, SLC1A2, HLA-C, ALAS1, ITGB8, NPFFR2, CYP2C8, CXCL6, CIAPIN1, ABCA1, MFHAS1, ALKBH2, UBB, SLC2A12, P2RX7, TTC7A, C3, GYPB, TNFAIP6, CP, NMUR1, SLC11A2, MYB, ALAD, HBQ1, BNIP3, FBXL5, EDN1, CCR2, CYP27A1, LCP2, GSS, ATP6V0A1, ERFE, ICAM1, CYP51A1, CLEC5A, CIRSR, HERPUD1, CYP7A1, PIK3CG, SLC37A4, FANCD2, CD69, RHOG, BBOX1, XIAP, PHKG2, BMP2K, IGSF3, EGLN2, HLA-DQB1, IFNG, PLIN2, ATP6V1C1, SELL, IL2RA, KLF1, CYP4F3, EZH1, FECH, CA9, BLVRB, TYW1, POLD1, ATP6V1E1, CHAC1, MTOR, OGFOD2, G6PC1, LPCAT3, TNRC6B, DDIT4, AHR, SLC2A8, TGFBR2, CARS1, GPT2, CSF2, ATM, ATP6V0A2, HSD17B11, TYW5, IL21R, ACO2, MMP1, ALOXE3, REP15, FDX2, RSAD1, ARHGAP1, SYK, KDM7A, KHNYN, BACH1, SP1, HEPH, IL2RB, IL18R1, RTP4, CDKN1A, BPGM, TMPRSS6, TNF, PRDX1, MINPP1, CXCL2, IL15, RGS4, ELANE, IL7R, SGMS2, CYP3A43, CDO1, FLVCR1, HBEGF, TET1, CYP2U1, IL18, ZNF419, PLA2G7, IL10RB, SIRT1, SRC, HBA2, IL18RAP, POLE, CARD8, YPEL5, SLC26A3, ALAS2, CCL3, CPOX, VDR, CYP8B1, CYP7B1, ABCB1, CYP4F2, FFAR2, NNT, PTGS2, TREX1, KLF6, GATA3, CYB561, ANXA1, PPOX, NCF2, TPBG, AIF1, NLRP12, ICAM4, NDUFS8, CYP4B1, BECN1, RNF123, ABI1, DDX11, CYP3A4, BRD4, CCL24, LRP10, PANX1, PLOD1, LYN, IL6, MT3, PRDX6, JAK1, DCBLD2, MKRN1, UBC, HILPDA, CYP4V2, CCL17, NEDD8, STAT1, MMP2, NOS2, GUCY2C, STXBP2, CFAP276, IKZF1, TMBIM4, IL19, G6PC3, IDH1, PMP22, IKBKB, NRAS, RAG1, IL36RN, SAT2, ATF4, SQSTM1, GP1BA, NFS1, LPAR1, FADS2, PRDX2, HAS2, ATP6AP1, DCLRE1C, PTGIS, CCL5, CLCN3, MALT1, IL2, IL22, H4C3, PEBP1, TFF1, TMLHE, TPMT, TFDP2, ITGAM, SPHK1, IFIH1, RASGRP1, H1-0, COX10, NCF4, MAPK3, DPYD, LCK, SLC22A17, CYP20A1, MSR1, MVK, FLT3, CYP11B2, EPOR, NFAT5, TNS1, DPP4, PRF1, P3H3, CYP17A1, LIG4, TH, PCK2, SLC46A1, KCNMB2, SLC25A37, LRBA, RFESD, SIDT2, PTPN22, IL21, CTSE, CASP1, CCL22, TGFBR1, AMBP, SLC7A1, CA1, VMA12, LMTK2, CHMP6, MAPK8, BTRC, RAB11B, CYP2B6, HBB, PLOD3, SLC11A1, KCNA3, AGPAT3, GDF2, HMOX1, ISCA2, STAB1, ACKR1, PRNP, PGD, CR2, HTRA2, ALDH6A1, SLC2A14, TFR2, SLC6A3, KRAS, NFE2L2, ADD2, SYNJ1, ABCB6, AGMO, TUBE1, SLC4A1, CISD2, ASNS, NOX5, BNIP3L, IKBKG, GYPA, BAP1, TFAP2C, XDH, CALR, CD70, IBA57, CYP2J2, ATP6V1B1, ATP2A2, NLRC4, SLC7A2, CYP2A7, REV3L, NF2, TLR1, RIPK1, TRAF3, SLC28A2, ACSF2, PGRMC1, RAB27A, CXCL9, ATP6V1B2, BSG, ABCB7, HRH1, CYP4Z1, FN3K, UROD, LEP, S100A9, ZAP70, RAC2, TNFRSF1A, CYP2R1, LIAS, HSPB1, FOXP3, FTHL17, VIP, ATP6V0D2, MT2A, CSF3R, TMEM14C, MAP1LC3B, CAND1, PLA2G2A, SLC66A2, UCP2, SLC2A3, ATP6V1C2, GABARAPL1, INS, RBM5, TLR7, IFITM1, NR3C1, OSBP2, CD44, PPP2R5B, MMP9, OTUB1, FBXW7, TGFB1, CBS, TLR4, GCLM, CD82, DRD2, ATP2C1, CHST2, ENDOD1, CD40, IL37, ABAT, MBOAT2, CCND1, RIOK3, IRF3, SMAD4, MOSPD1, PRKAA2, COX15, PLIN4, RIGI, CAST, SNX4, MYD88, FA2H, CDKAL1, GLRX3, CYP3A7, SPTA1, HPX, NGB, PSMD9, NDUFS7, FPR1, TNFRSF1B, EPB41, OPTN, DNA2, DOHH, FTO, ATP6V1F, VLDLR, ADGRE1, IRF5, IAH1, CCR3, P2RY2, EIF2AK4, TRNT1, IRAK3, CYP46A1, DCAF11, ATP6V0D1, IL12A, UGT1A1, JDP2, NLRP2, NFKBIA, NUBPL, IL6R, IL1B, NFE2L1, TMCC2, HNF4A, TLR2, ALOX5, PRIM2, BDH2, MXD1, HFE, HLA-DQA1, IL4, TRAK2, GLRX2, ATG5, ABCE1, BID, LCN2, AOX1, TP63, CYP11A1, CISD3, CUL1, MAFG, RRM2, FBXO34, F5, HDGF, GPC3, CYGB, F2RL1, ADORA2B, SLC3A2, ZFP36, ITCH, STAT5B, MARK3, NARF, FOXO3, GPX2, CALCRL, LIF, TYR, NECTIN1, VEGFA, SLC6A9, CS, TACR3, STEAP2, SPTB, ATP2B1, RAC1, HMBS, FTMT, GATA1, EPCAM, YY1AP1, KDM3A, TPH1, SLC30A1, CD163, CYBB, DNM2, BACH2, INHBA, SDCBP, CARD14, VDAC3, XK, PSMB8, RTEL1, DUOX1, RHD, HLA-DRB1, EBI3, SLC25A38, GYPC, PGLS, VDAC2, RETN, BMP6, IFNB1, SRXN1, RANBP10, ALOX12, SELE, IL12B, OLR1, SLC48A1, IL7, STEAP1, GAPVD1, TF, HLA-B, ELAVL1, CYP2C18, DUOX2, ALOX15, EREG, P2RX4, ULK1, FDX1, FOXJ2, PCBP1, TRIB3, ACP5, NDFIP1, ACSL1, PDX1, BLVRA, EIF2AK1, FASLG, TCEA1, ITGA5, PDPN, MARCO, ISCU, XPO7, KEAP1, SC5D, HBD, RET, SCD5, CCR6, CCND3, CX3CL1, SLC2A1, RGS1, STEAP3, ACO1, CYP2C9, PLCG2, SLC7A5, ATP6V0B, S100A8, ZEB1, DDIT3, MEFV, PDE4B, INAVA, ADA, SLC40A1, TLR5, PLOD2, SELP, CRP, ALKBH8, COX5A, CYP2D7, SH2D1A, CA2, CMKLR1, OGFOD3, NNMT, NFKB2, CYP2C19, NLRP3, UNC13D, IRF1, PHF2, SESN2, MTDH, IRAK2, SMOX, SFXN1, PVR, ZFP69B, NUDT4, ATP6V0A4, MUTYH, ALDH1L1, TYW1B, RNF19A, RCL1, ELP3, MAPK1, ACSL5, CXCL11, NUBP1, TAL1, SRI, LTF, CD3G, TXNRD1, FTL, ATG16L1, TSC22D3, HIF1AN, SLC22A4, RNASE3, MMP14, RPL8, FTH1, ADIPOR1, CCL2, SLAMF1, STIM1, CLIC2, DOCK8, PCBP2, PHYH, EGFR, GPR183, STAT4, UBAC1, IL1A, FRRS1, MPP1, IFNAR1, CD40LG, TIMP1, MEP1A, UGT1A4, TLR3, C3AR1, MSMO1, HSPA5, MOCOS, LTA, SLC39A8, SCARA5, ADI1, HAMP, SLC38A1, SLC31A1, MMP3, MAP1LC3A, ATP6V1D, NDUFV2, IL2RG, ACVR2A, MIF, CDK5RAP1, JAK2, GNA15, AXL, CYP4F11, NMI, AIFM3, ATP6V1G2, CYP24A1, NEO1, LPIN1, IL5, GCH1, OGFOD1, DKC1, GLS2, PIK3R1, IL33, HBA1, P3H1, CYP2A13, PTGIR, P3H2, OSM, ADD1, GABARAPL2, PDZK1IP1, LAMP3, KLF3, RIOX1, SCN1B, IFNAR2-IL10RB, RIPK2, FXN, NOX3, IL1RN, CASP8, IFNAR2, CYP26C1, SEMA4D, MAP2K3, UQCRFS1, MAPK14, HJV, TET2, PAH, ITGB2, NDUFS2, HYAL2, DAAM1, USP15, ADIPOQ, HAGH, ADM, HIF1A, ATP6V0E2, SCARF1, CYP1A2, CAPN5, CCR5, LY6E, HSF1, EMP3, TFAP2A, CDC27, PRKAA1, MYC, STING1, APOE, CHUK, NOD2, AIF1L, HTATIP2, CXCL8, CCL7, SLC4A4, GNAI3, ABCC5, CTLA4, ATP5MC3, CD81, ATG7, OSMR, ATP6V0E1, RB1, SLC31A2, FAXDC2, HPN, XBP1, SLC25A39, MCOLN1, IL1RAPL2, ACVR1B, FTCD, RPS27A, HBZ, SEC14L1, CLTC, CD55, FLVCR2, TENT5C, NLRP1, ATG4D, CTNS, EGLN1, CXCL10, E2F2, CDKN2A, ELL2, CH25H, RHCE, HMGB1, WIPI2, YWHAE, NOX4, LURAP1L, TBXAS1, SLC10A3, IL13, HAVCR1, SNCA, SAT1, CTSB, CYBRD1, TPH2, VCAM1, ADRM1, PTGER4, PTPRE, HEBP1, KAT2B, AIRE, P4HA1, AKR1C3, KEL, CYP21A2, IL10, RAD23A, BMAL1, SERPINE1, IL15RA, VMA22, CYP2S1, SOD2, IL4R, SRRD, ALKBH1, BEST1, PRKCQ, NTHL1, CYP2D6, SLC6A8, CISD1, CYB561A3, PDGFRA, RELA, PRTN3, CXCR4, CD48, MAP3K5, CYP4F22, TNFAIP3, PPAT, ENPP2, COL7A1, CYP26A1, ANO6, IRF7, CD14, MXI1, IL23R, ATG4A, BCAM, EMC2, RAF1, NAMPT, ALKBH3, CCL4, TOP1, HEPHL1, ACSL4, ICOSLG, RAP1GAP, CYP4A11, RBM38, LONP1, ETFDH, PPEF1, MIOX, ATF3, ETHE1, ARPC1B, HP, KIF1B, ERMAP, CHMP5, MPO, TXNIP, MUC1, PIK3CD, CYBC1, ACSL6, ATP5IF1, CAPG, NUBP2, P4HA3, IL17A, DUSP1, SCP2, STAT3, ROS1, TP53, ULK2, JUN, SLC1A4, ATP6V1G1, LPIN2, SLC2A6, ICOS, LDLR, MET, TTYH1, MMGT1, MARCHF2, GDE1, AKR1C2, JMJD6, PSEN1, SLC39A14, GDF15, CCR7, AGER, TAP1, CDR2, STAT5A, CYP4A22, CEBPG, SKIC3, PPEF2, CCL20, FBXO7, DCAF10, CYP3A5, SDHB, CAT, GMPS, IREB2, NDP, SOCS1, ITK, RGS16, PROM2, LMO2, CXCR6, GOT1, ATP6V1E2, KLHL24, IFNGR2, VEZF1, FAS, STMN1, TERT, TSPAN5, ECM1, BOLA2, APLNR, PPARG, DMTN, OXSR1, SELENBP1, SOD1, GPX4, CYP2E1, AKT1, GCLC, HIC1, MT1G, TNFSF9, TNFSF15, PSAT1, PML, CIAO3, CARMIL2, CAV1, BTBD9, CYP2W1, IRGM, PIK3CA, AKR1C1, CSF1, EIF2S1, GYPE, EXO5, ANGPTL7, ALOX15B, SCD, CYP2F1, BTG2, NEK7, EIF2AK2, PGRMC2, SLC9A3, CCDC28A, TMEM9B, ATP6V1G3, CSF3, P4HTM, ISCA1, BDKRB1, WIPF1, CYP1B1, PCDH7, TNFSF10, LYST, ANK1, ALB, ATG13, CYBA, HELLS, FZD5, ATP6V0C, NOX1, ALOX12B, HMOX2, NDUFV1, DNAJB6, ERCC2, DRD4, GABBR1, NQO1, MGST3, ADAM17, RHAG, B2M, GPR132, HRG, ITGB3, HRAS, CYP4F8, TFRC, KCNJ2, MELTF, OPRK1, MYL4, CIITA, CYP11B1, ATP13A2, ATP7A, TACR1, NCOA4, ASIC3, PIGQ, AURKA, TSPO, EPAS1, PSTPIP1, ACSL3, TRIM58, ATP6V1H, IL22RA2, PIK3R5, G6PD, CD19, AQP3, CCRL2, ARHGEF12, SELENOS, PLAUR, ARRDC3, F3, ABCC1, FBXO9, UBA52, CYP1A1, NFU1, AIFM2, MAPK9, BTK, HAAO, TAPBP, SLC30A10, SLC1A5, PICALM, WIPI1, BRIP1, SLC7A11, PC, TRIM10, CYP26B1, SKP1, BOLA2B, AQP9, ABCG2, PTAFR, ALK, SAA1, BCL2, IL10RA, NFKB1, AGPAT4, UROS, TCIRG1, PTGS1, DRD5, P4HA2, CYP39A1, CYP2A6, CXCL1, BST2, CYP4X1, ATG3, CD4, NFE2, MAP1LC3C, TAP2, FCGR3A, RSAD2, SLC25A28, FH, LAMP2, TSPO2, WAS, CCR1, NDUFS1, GLRX5, PHF8, ATP6V1A, MARCHF8, DCUN1D1, IL1R1, GABPB1, RNF144B, PTGER2, CYP19A1, DNAJC24, AHSP, CCL11, TNFRSF9, EGLN3, EPB42, CYP27C1, PTEN
Column: 41598_2025_369_MOESM1_ESM.csv--x

Genes (5): DUSP1, IL1B, PTGS2, IL7R, MMP9
Column: 41598_2025_369_MOESM3_ESM.csv--mRNA

Genes (32): JUN, SPI1, ERG, GATA2, CREB1, HOXB13, GABPA, FOXA1, USF2, MYC, ATF2, EGR1, FOSL2, FOXA2, TAL1, NRF1, CEBPB, EP300, RUNX1, CTCF, FOS, STAT3, JUND, MAX, USF1, MED1, RELA, HNF4A, GATA1, CEBPA, NR3C1, SMARCA4
Column: 41598_2025_369_MOESM3_ESM.csv--TF

Paper: PMC12044060
